Paper: PMC3546918
Gene lists read by software from the paper's tables and supplementary files (Rummagene). Names were converted to human gene symbols, whatever the organism studied; row order is not kept.

Column: 1475-2867-12-41.nxml--Proliferation_angliogenic_migration_markers_growth_factors_adhesion
Caption: The CD**1**  Summary of marker expression determined by RT-PCRKi67VEGFHIF1CXCR4SDF1IGF1RNCAMPAX6Ephrins receptors and ligands (cell repulsion, adhesion, migration)EphB1 ReceptorEphB2 ReceptorsEphB3 ReceptorsEFNB1\EFNB2EFNB3MMPs, PeptidasesMMP2TIMP1MMP9MMP13MMP14Cathepsin BCathepsin LControlsGAPDHBeta-ActinH2O
Genes (16): CXCL12, CXCR4, EFNB2, EFNB3, FUT1, GAPDH, HIF1A, IGF1R, MMP13, MMP14, MMP2, MMP9, NCAM1, PAX6, TIMP1, VEGFA
